Paper: PMC10819846
Source: Rummagene, which extracts columns of genes from supplementary tables. Genes are given as human symbols even where the study used another organism, and not in the table's order.

Column: nutrients-16-00220.nxml-Table_2-Core_Gene
Genes (7): NFKB1, MAPK1, TP53, BCL2, AKT1, ESR1, JUN
